Paper: PMC4684642
Gene lists read by software from the paper's tables and supplementary files (Rummagene). Names were converted to human gene symbols, whatever the organism studied; row order is not kept.

Column: v1.xml-Table_1-Sirtuin
Genes (7): SIRT3, SIRT7, SIRT5, SIRT4, SIRT2, SIRT1, SIRT6
